Paper: PMC2763855
Source: Rummagene, which extracts columns of genes from supplementary tables. Genes are given as human symbols even where the study used another organism, and not in the table's order.

Column: 1471-2172-10-53.nxml--Entry_name
Caption: the phage display library approach, 49 human SH3 domains displayed in vitro binding to hFasL(**1**)  GST-hFasL(1-80)-interacting SH3 domainsLYNPPIP1*OSTF1SNX33HCKNCK1YESSRCSNX9SRGP1SPD2BBTKEPS8L3RHG09MYO15NCK2FYBTECSPTA1SAMN1SH3R2DLG2VINEXSKAP-2CRKSPN90SPD2ABI2L1SH3G2ZO3CACB3MPP4-P85ADNMNPDOCK4KALRN7A5SRGP3FYNMIAFNBP2ITSN2NCF1ITKCACB4RIM3C
Genes (26): BTK CRK DLG2 DOCK4 EPS8L3 FYB1 FYN HCK ITK ITSN2 KALRN LYN MIA MPP4 MYO15A NCF1 NCK1 NCK2 OSTF1 SNX33 SNX9 SPTA1 SRC SRGAP2 TEC TJP3
